Gene lists read by software from the paper's tables and supplementary files (Rummagene). Names were converted to human gene symbols, whatever the organism studied; row order is not kept.

Genes (9): AKT1, BCL2, CYP19A1, DNMT3A, ERCC1, ERCC5, FGFR2, GSTP1, PIK3CA
Column: 41598_2020_76491_MOESM1_ESM.docx-0-Supplementary_Table_S1_Characteristics_of_11_variants_from_10_genes_1; 41598_2020_76491_MOESM1_ESM.docx-1-SNP
Caption: because of their low call rate (< 95%) are summarized in Supplementary data: table **S3**  Supplementary Information

Paper: PMC7713113
